Paper: PMC1976394
Source: Rummagene, which extracts columns of genes from supplementary tables. Genes are given as human symbols even where the study used another organism, and not in the table's order.

Column: pone.0000913.s002.xls-U133Plus2_Probes-Gene_Symbol
Caption: to target did not respond to changes in concentrations; see Supporting Tables S1 and **S2**  U133Plus2 Array Spike-In Probes Summary. We assess individual probe performance by fitting the Langmuir isotherm to the hybridization intensity of spiked probes vs known spike concentration. U133Plus2 Array probes that demonstrate R2 values above a 0.95 cutoff are considered to be responsive and summarized in this table.(0.09 MB XLS)  Click here for additional data file
Genes (22): AAK1, ATL2, COPS4, DRAXIN, EDNRB, GALK2, GLYATL1, INHBA, KCNH6, KRT7, MRPS5, MRS2, NOSTRIN, PAX9, POU2F2, RUNDC3A, SEC22B, SERGEF, SLC39A14, SNTB2, SNX24, TRIM55

Column: pone.0000913.s003.xls-Sheet1-Gene_Symbol
Caption: one probeset in U133Plus2 arrays. Clone information is summarized in supplementary materials; see Supporting **Table S3**  Spike-In Clone Summary.(0.02 MB XLS)  Click here for additional data file
Genes (23): AAK1, ATL2, COPS4, DRAXIN, EDNRB, GALK2, GFRA1, GLYATL1, INHBA, KCNH6, KRT7, MRPS5, MRS2, NOSTRIN, PAX9, POU2F2, RUNDC3A, SEC22B, SERGEF, SLC39A14, SNTB2, SNX24, TRIM55
